Paper: PMC8867600
Gene lists read by software from the paper's tables and supplementary files (Rummagene). Names were converted to human gene symbols, whatever the organism studied; row order is not kept.

Column: v1.xml-Table_1--Markers
Genes (5): CD34, MCAM, PECAM1, PTPRC, THY1
